Gene lists read by software from the paper's tables and supplementary files (Rummagene). Names were converted to human gene symbols, whatever the organism studied; row order is not kept.

Genes (52): SBF1 CCDC7 PTPRK ENTPD2 MYH7B DCDC2B DENND4C MAGI1 MYH4 NOA1 EIF2B2 FCGR2B GPALPP1 OR10J1 PGLYRP3 OR6B1 SRGAP2 FRMPD1 ABI3BP SPAG11A TNS3 ADAM2 MAP10 NDUFA5 PDHA2 ANKRD18B VEZF1 RMC1 LBP ERCC4 CATSPERD LTV1 VIRMA RASGEF1B CRY2 SBDS MC1R SELENOO ZNF335 CMKLR1 FCRLA TMEM38A CREB3 AMPH CCDC66 FCGR2C CACNA2D3 SOFU1 F2R ENPP1 GTSF1L AKAP11
Column: 12864_2015_1973_MOESM3_ESM.xls-TableS2-57Variants-Gene_Symbol

Genes (56): ADAM2 ENTPD2 SPAG11A MAGI1 SBF1 CREB3 PDHA2 GTSF1L ENPP1 CRY2 AMPH RMC1 MAP10 OR6B1 DCDC2B VEZF1 PGLYRP3 MYH7B EIF2B2 APPL1 CCDC66 ABI3BP ANKRD18B PTPRK MC1R LBP FCGR2B VIRMA SRGAP2 CATSPERD LTV1 SELENOO GPALPP1 TMEM38A ZNF335 ERCC4 CMKLR1 ENPP3 CCDC7 TNS3 FRMPD1 FCRLA MYH4 OR10J1 NDUFA5 NOA1 DENND4C AKAP11 SOFU1 CACNA2D3 FCGR2C ASB14 HYAL3 F2R RASGEF1B SBDS
Column: 12864_2015_1973_MOESM3_ESM.xls-TableS3-60Genes-Name

Genes (10): SBF1 ENPP1 ERCC4 MC1R ERCC5 FCGR2B ENPP2 SBDS ZNF335 TMEM38A
Column: 12864_2015_1973_MOESM3_ESM.xls-TableS4-top-100-diseases-Gene

Genes (15): ENTPD2 LBP HYAL3 FCGR2B MYH4 CACNA2D3 AKAP11 EIF2B2 PDHA2 APPL1 SRGAP2 CREB3 F2R CRY2 MAGI1
Column: 12864_2015_1973_MOESM3_ESM.xls-top-40-Groups-Genes

Genes (64): ARSA APC LYZ MLC1 HNF1A SGSH PKHD1 DMD CDKN1C FUS OTOF PAH AIP SPG11 BRCA1 ENPP1 PCNT SPINK5 COL10A1 RP1 ADAM17 STOX1 CYP4V2 MFRP SLC12A6 FKTN FBP1 TCOF1 ASPM EYS ATP7B AGXT DYSF ANOS1 GAA FANCA PMS2 CYP21A2 CNGB3 SLC4A11 HMBS TGFBI CERKL PKD1 KCNV2 A4GALT MEN1 P2RX5 XPC HADHA HEXA ELANE PRSS1 CFTR TSC2 KCNH2 NEFH SDHB NR3C2 PRPH2 GCDH LDLRAP1 LAMC2 BFSP2
Column: 12864_2015_1973_MOESM2_ESM.xlsx-Sheet1-Unnamed_8

Paper: PMC4636840
